Gene lists read by software from the paper's tables and supplementary files (Rummagene). Names were converted to human gene symbols, whatever the organism studied; row order is not kept.

Genes (1581): IL1RN LIPE MSTN SMS HSD17B12 MGLL ART1 CD58 CCL27 GNRH1 PARN INS NCOA1 LTA GRN JMJD7 SHH LTC4S CYP11B1 PMCH ASMT MMAB DGKB PDGFA INPP5J PRPS2 AWAT2 CCL4 ENTPD1 AKR1C1 PROC CYP7A1 LIPA HMOX2 VEGFC PTGES3 ADAM12 GMPS ACY3 KHK PCMT1 TKTL1 MANBA AS3MT EFNA4 HAS2 MOGS MAN1B1 HADH ZG16B OSTN PLCB4 DAGLB CCL11 PDE1A UROD CAMP PLD4 CMPK1 UTS2 GALT PLA2G1B HKDC1 ALOX12 MTHFD1L DHRS9 THBS2 FGF16 BAG6 NT5E HACD1 SUCLA2 GDF7 GLO1 COL5A3 FHIT CHST11 JAG2 ADCYAP1 PPAT NLGN2 IHH GHRH AICDA ULBP3 NLGN3 BMP2 PRG4 LCT GNS CYP2J2 MICB TP53I3 MTMR4 GALNT7 PLD1 OLAH RLN1 FGF10 CYP3A5 GOT2 B4GALT5 SDR16C5 PTGS1 CES2 GAL SACM1L RDH8 DIO3 LDHAL6B GLB1 PON2 CHPT1 MFAP5 ABHD6 ATIC CXCL5 RGMA CNDP2 CPOX CYP21A2 CCL25 WNT4 UGT1A4 OXCT2 PDE7A LTB CXCL14 ITPKB GPD1L PRDX1 UBE2Q2 UCK2 UGT1A6 GLUL NPFF GALNS PRDX6 PLPP6 VIP SDHA IL11 SRR ETNPPL GATM MMP13 PLPP1 PLCB1 GDF10 PNPLA4 MBOAT1 PYY NDUFS2 GBA3 TKFC NDUFV2 EDA PKLR ARSG CBL BTD TPO UCN3 PROK1 LAMC1 NDST4 RELN ACOT8 CD38 PRODH ADI1 UCK1 LAMA4 GPX5 ALG13 UGT2B7 GALNT3 HLA-B CYP4F3 AKR1B10 SEMA3F TSHB GSTA3 UTS2B CYP27A1 KISS1 SMOX BRCA1 HARS2 PLCD4 NEU3 FGF1 EFNB3 OMG RDH11 PAPPA SUCLG2 MSMO1 GXYLT1 PDE9A ART3 NTF3 CES1 SERPINA1 CP PLD3 CHPF SAA1 CYP8B1 GALNT16 SUV39H1 ALDH5A1 HLA-DPA1 RDH16 F10 PRODH2 DLK1 VEGFD IL17C ADH1A ARSK IL2 TNKS2 GPD2 CLCF1 QRFP WNT10B EGLN1 GNPDA1 NOS1 TG PLPP4 B4GALT2 GDF1 SEMA3B TALDO1 EDN2 NRG2 FN1 CD48 AANAT BTC LIPH PLA2G2A CNOT6 UGT1A7 RAET1L NRTN CYP2C19 GK2 GALNT4 INSL3 POR LCLAT1 GFPT1 BMP5 HSD17B8 PARK7 GDF15 ACOT2 DKK4 CYB5R3 NLGN4X HAO1 PON3 GSTM1 B4GALNT1 LAMA2 ME2 ARG2 AMPD1 CCL19 APP PYCR3 F2 EDN1 BCHE NMNAT1 PF4V1 HMGCR SLC27A2 CHSY3 ENHO ACSBG1 ATP7A SLC27A4 CCL13 PDE7B SIRT4 IL6 TPH1 SPP1 FGF3 AGPS CBR1 GSTM5 CD80 PTH2 FARSA IFNA21 PLA2G3 CYP19A1 MGAT4B FGF9 NTNG2 ALKBH4 ANGPT1 DARS2 DBH GALE SERPINE1 ACSM4 ACY1 LAMC2 PLCD3 SEPHS2 UGT2A2 AK4 LEAP2 AKR7A2 TGFB2 CNOT7 NQO1 SUCLG1 GSS B3GNT2 PYCR2 GSTM4 UGT2A1 UGT2B17 FAAH2 VARS2 ALDH9A1 BCAT2 AGPAT3 CALM3 AOAH PROK2 PDHB PDE4A NQO2 NADK2 FXN ACSS3 YARS2 GGT5 THBS3 LAMB1 GPD1 NMS MFNG ALKBH1 COL5A1 DGKK CCL23 NME6 HSD17B6 CCL18 DCK CSGALNACT2 B3GALT6 MGAT5 ADCY10 ALDOB NGF HEXB GALNT9 DHCR7 ADCY8 NEU2 APOC3 THEM4 RAC1 CNTF ALDH2 EXT1 COL4A6 DNMT3B GLUD2 ADK GPX6 TNF GPX2 NME2 ACAA2 SULT2A1 CSH2 JAG1 GOT1 NT5C1A NPPC NPVF ADH7 ALOX15B GSTZ1 HSD17B7 MDH1 THBS4 CCN1 GSTA5 PF4 LIPC LHB AK1 SELENBP1 LYPLA2 CARNS1 DPEP3 SPX FASN CES3 UGT2B4 OAT PDE6A CCL3 TF AKR1C4 GSTO2 GDA ARSF OSGEP FSHB ICAM4 DPAGT1 NTN1 GUK1 PLOD3 GSTP1 CCL17 ALDH3A2 NPS GBA1 ABCC4 NUDT5 FGF20 GSTT1 PTGIS TPK1 CD70 SGMS2 ICAM3 GSTM3 GBE1 DGUOK IAPP PDE6B ADAM2 UGCG AACS AGPAT4 ALDH8A1 ACER2 GGCX CYP4A11 ENTPD4 CYP2A7 FUCA1 PAFAH2 DNMT1 DGKZ HAGH PCYT1A PLCZ1 ACOT4 IL17A CCL21 NAGS CCL7 B3GALT4 CDS1 PSAP COL18A1 B3GNT6 RPE65 HACD2 CAT HK3 UGT1A9 LIF RAP1A CYP2C9 GALNT5 MGAT3 OGT CYP4F8 ADCY5 GALNT15 RAP1B TLN1 PDIA6 PLOD1 SGMS1 PRPS1 GCNT3 ART4 PTS LTA4H AGRN CASP3 ADCY3 ENPP7 GAD1 TGFA CD59 CHAT TIMD4 HPSE CPS1 IL27 WNT5B NPY NID1 PLCB2 FPGS GIP CX3CL1 UPP2 IFNL1 BST1 ME3 ACADSB OSM HK1 CYP3A7 SMPD3 CYP2E1 CCL22 SRD5A2 FECH CBR3 UPP1 ACADVL ASAH1 HSD17B3 TNFSF10 WNT7A CCL20 AK3 TPI1 CSF3 MGAT2 ABCB1 CYP2C8 KNG1 CYP2S1 AMPD2 GHRL AGRP PNOC CCL26 ADSL SMPD4 MGAT4C ACSL1 MGST3 BMP8A NUDT2 SIRT6 NRG1 MADCAM1 SARS2 TNFSF15 PDE3B SERPINC1 SEMA7A COL11A1 RARRES2 MGST1 MDH2 PLCG1 TRH PLCH1 PLA2G4A ADH6 MLN PNLIP NT5C2 SLIT1 PDIA4 CNOT8 PLCB3 NT5C3A NDUFS1 SYK UCN2 GALNT12 NXPH1 CALM2 RSPO3 HIBCH FDFT1 FGF13 PDCD1LG2 INMT NRG4 SAT2 NDP C5 IL19 FGA SELENOI IL25 GH2 CXCL9 CTPS1 LYZL1 GLS2 GNRH2 HSD17B4 CHPF2 KITLG UGT2A3 ASNS CXCL6 AK2 RTN4 CXCL17 PDE4D HSD3B2 DDX1 ME1 INHBC IL10 ANGPT2 CTSA IL7 FTH1 TAT UCKL1 PFAS HSD17B10 GALNT17 NEU4 PLA2G2F PLA2G4D GCH1 APOB HCRT ACOT12 HSPD1 HMGB1 PNP IL4 KMT2E LEFTY2 PLPP5 HLCS AADAC NDUFS3 ADPGK CSH1 APRT CXCL1 PCK1 MARS2 LIPG AADAT LEP ARF6 HGF CAD ALG5 PLA2G2E GALNTL6 DUSP18 PDE6H TAC3 ACOX3 TREH AVP PLA2G5 IL12B PARS2 UGT8 ODC1 NME7 CHAD PDE12 IBSP BMP10 ACOX2 FARS2 NAXD CRP WNT3 CGA SHANK1 DPEP2 PYCR1 RSPO2 EDEM3 ALDH3B1 GNE UAP1 ALDH3B2 GSTM2 CRIPTO SEMA3A IFNA17 NMNAT3 UCN CSGALNACT1 PDE4B EPO PYGB MBOAT2 B3GAT2 PLA2G4C COMP UGT1A5 PC CRLS1 IFNW1 HEXA PGLS ENTPD7 SLIT3 PNPLA6 TNFSF13B VEGFA TYMP FGF19 HK2 A4GALT GPHA2 DGKD FADS1 LPA PDE11A B4GALT3 PYGL STS GSTA2 TNC PTN SCT PNLIPRP3 ENTPD5 PDE2A IFNL3 GALNT13 ATP7B PNMT MTR MAN1A2 DEFB4A DPEP1 GSTK1 CDH1 RRM2 PTGES2 ACAT1 PDGFB FUCA2 TFPI NPPB P4HA1 RLN3 HSD17B1 EPHX1 CXCL10 TKTL2 WNT7B IDI2 INHBA FUT2 PDE1C PLCH2 XDH MAN2A1 GALP NNT SGSH INSL5 TAC4 ACHE PIGL HMOX1 ACAT2 LRPAP1 HLA-E TNFSF11 GPI LIPF MOGAT2 CSF2 NDST1 NDST2 CCL2 C3 CNOT6L ALDH7A1 ALKBH8 UGT1A1 MAN2B1 NTF4 MGAT5B CRYZ OPLAH PDE1B IL12A MPI GALM ADCY1 ACO1 ADH4 CYP11A1 PNLIPRP2 COL1A2 ASAH2 IL22 FAHD1 MAN2C1 SC5D SIRT3 CDIPT MICA NTNG1 CYP1A2 GALNT8 INHA LDHC SI ACOT1 CRH GCLC PYGM COL4A1 SIRT1 CYP4B1 DGKQ ALOX5 CYP24A1 WNT11 SULT2B1 AOC3 GNAI2 IFNA4 ACSM1 PLD2 GLA AMY1A NME3 PTGDS HSD11B1 SEPHS1 ALKBH5 GPX3 UGT3A1 PPT1 SUOX GALNT2 MAOB SFRP1 COL2A1 ACSS2 GDE1 NUDT9 L2HGDH ACSS1 GGT6 AGPAT1 IFNA7 PLCG2 MAN1A1 ACSBG2 ACE TNFSF14 CMPK2 AHCYL2 TSLP GALNT10 FAAH NEU1 DKK2 OXCT1 GADL1 SERPING1 CSF1 NADK TAC1 TRPT1 DCXR ELANE CYP2C18 CNTN6 NPPA BMP4 B4GALT6 BBOX1 NADSYN1 ACYP2 GPLD1 NTN3 EXTL1 AKR1B1 PAN2 GSTT2 FTCD ENTPD3 COL6A1 WNT16 SQLE RDH14 IFNE HRAS ADCY2 PLPP3 CYP3A43 PTGS2 FGF17 CYP1A1 IFNG UGT1A10 PRKN SCLY HSP90B1 BHMT ADCY6 SOD2 PDE8A CYP2R1 DCN MAN2B2 VEGFB MPST WNT9B PDE3A WNT2 DGKG AOX1 IL1A F8 TGFB3 CCL28 CXCL2 UGT3A2 ACO2 S100A10 RDH12 FDPS SEMA4D SRD5A3 ACOT13 FLT3LG GUCA2B DHODH NUDT12 ADH5 AKR1A1 HSPG2 CXCL11 OXT MAOA ALDH1B1 PLA2G12A PDGFD OTC LAMB2 GCNT2 PTDSS1 IL26 AASS NDST3 FGF7 IFNA16 CYP11B2 HEBP1 ACSL5 ADCY9 IL34 AMH PAOX PLA2G10 PRXL2B A2M BDNF EFNA3 DDC B3GAT3 ACER1 DHFR DHH GANAB ACSF2 AGMO NPL GSTO1 GDF2 SELPLG NMU AGXT2 IL4I1 PCCB MVD CPD GRP LARS2 ENTPD6 ANGPTL1 XYLT2 RRM1 SHMT2 CBR4 B4GALT4 ACSM2A DIO2 CYBRD1 PAFAH1B2 DAGLA IARS2 PDE4C THEM5 GPAT3 UGT2B11 LAMA1 FUT4 THPO ACAA1 SERPINE2 ABHD3 SEMA3C NUDT14 PARP2 CNTN1 SMPD2 MOGAT1 FTMT HPRT1 WNT6 CES5A RDH10 NNMT GLS HDAC1 DHCR24 FGF21 UGT1A8 NARS2 ACOT11 TUT4 GAS6 MGST2 IL21 RFNG PHYH LAMA5 GCG CA1 PIGA HPGDS NOS3 CD40LG PRLH UGT2B28 HAS3 PLOD2 LAMC3 TXNDC12 HSP90AA1 ANXA1 CEL CCL15 DLD LPL LAMB3 BMP8B ARTN HDC IGF1 PLB1 SULT1E1 GGH PARP1 GAA WARS2 AOC2 SOAT1 CDA CSAD ALOX5AP ABHD5 WNT5A LDHB PON1 NTN4 AREG CXCL12 CYP4F12 CXCL3 UGP2 HSD3B1 LTF PDE8B MTHFD1 PDE5A PGP COL6A2 AARS2 B3GALNT1 CXCL8 NTS GAD2 ENPP6 COL3A1 GALNT11 CYP2A13 EDN3 PDIA2 NAMPT GH1 ENTPD8 MVK HPGD GAST LPCAT4 ADAM9 ABO AMDHD2 DGKA WNT9A THBS1 FUT5 PEMT IGF2 COL6A3 SLC27A5 HLA-DQB1 IDI1 EARS2 ACADM AMY1C DHRS3 PDE6G TNFSF13 WNT3A LDHD AGXT COMT IL5 SEMA3E WNT1 PNPT1 LPCAT3 UGT1A3 ACSL6 IL31 PPY EXT2 ABCB6 PAPSS2 ABAT RFK CROT IL15 TARS2 NODAL VTN AMY2A APELA GPCPD1 BHMT2 DERA ALAD COL4A4 ACSF3 CD86 ALDH1A1 IFNB1 MAN1C1 GUCA2A VCAM1 ADPRM IFNL2 DPH6 NDUFS8 ADCY7 QTRT1 KL ALDH1A2 ALKBH3 PLPP2 C1GALT1 ETFDH GPX4 NPW IL16 PPCDC HSD17B11 BAAT SLC27A6 HDAC2 SULT1A1 FGF8 S100A8 PAFAH1B3 HADHB CYP51A1 GNPAT EFNB1 ABHD12 RSPO1 CFH ASS1 CH25H ALDH18A1 NXPH3 HLA-F LPCAT1 ALDOC CTH BCAT1 ADM IFNA8 ASPA COL5A2 HADHA DLL1 NANS FGF23 GPX1 EBP PRND CCL24 GSTA1 AHCY HLA-C TNFSF4 ACSM5 LDHAL6A SORD BCKDHA IFNA2 ALDH1L1 AKR1C3 TMLHE GCNT4 WNT10A IFNA10 IFNK EFNA2 CCL14 NOS2 HSD17B2 B3GAT1 ARSA IL13 MGAM EPHX2 FASLG PDE6C GCK LFNG EGF LDHA DHRS4 HLA-G XCL1 TFF2 EFNA5 IDS GGPS1 DHDH GDNF MST1 ADM2 CXCL13 ADIPOQ CCN2 PIPOX NAPEPLD ALDOA AMY1B CYP4F11 H6PD GFPT2 HLA-A DGAT2 ESD COL4A2 KYAT3 PGGHG AK5 VKORC1 BMP6 FTO ART5 PDYN WNT8A CMAS CALCB TKT MPO GALK1 CALCA ADH1C DGKI PDGFC B3GNT3 UMPS INHBE IL17F PISD AMY2B DLK2 NECTIN3 CANT1 HAAO SDS POMGNT2 HBEGF B3GNT5 ACSM2B FGF5 APLN FLAD1 ADCY4 PENK AGL CHSY1 LRRC4B B4GALT1 NAPRT GPHB5 GPT2 AKR1C2 SEMA6D AGK SEMA5A ACOT7 ADA FGF22 PPIB PRL NDUFS7 FUT1 PLA2G6 DGKE GYS1 PTDSS2 CORT ICAM2 EGLN3 CCN3 SGPL1 GYS2 GUCA1A GAPDH EREG ACADL COL1A1 ALPG GNPDA2 TH PODXL2 SLIT2 GDF5 CNOT4 ANGPT4 TNFSF18 RARS2 FUT9 CCL5 GSTA4 TST GALNT6 ALDH3A1 IL17B GUCA1B HMGCS1 PPME1 B3GALNT2 CCL16 ACSM3 CYP4Z1 RAET1E IFNA6 CYP4F2 ABCG2 ADAM23 AGMAT GDF6 BMP15 CCK CXCL16 MTAP CALR IL20 ADHFE1 XYLT1 CALM1 INHBB TNKS SOST CD24 BCKDHB APOE IFNA14 PPCS TYR PRPS1L1 GDF11 ASIP UGT2B10 SOD1 POGLUT1 FGF6 DGAT1 PTHLH GPAT4 IL9 ARF1 MAN2A2 P4HA3 TNFSF9 WNT2B CCL1 PLCE1 NMB CTF1 MOGAT3 DEGS1 MFAP2 EBI3 TRIT1 DGKH NMNAT2 GALNT14 LAMA3 B3GALT1 VWF NPNT LIG1 FUT3 DEGS2 PNPLA2 CYP2U1 CYP4A22 CYP3A4 GLUD1 ACSM6 AGPAT2 ACSL4 B4GALT7 EPGN IFNA5 AGPAT5 XCL2 NAAA ARSB CEPT1 PLA2G2D PFKP CARS2 F7 IL3 S100A9 PSEN1 AGT CYP2F1 PLA2G4F POMC B3GNT4 GPHN SFRP2 ICOSLG LYPLA1 EFNA1 SLC27A3 SMPD1 RAET1G RRM2B DKK1 FGF2 FARSB GNAS PSAT1 CCL8 CYP17A1 PIR IL23A GDPD5 GPT SRD5A1 ULBP1 MDK ACYP1 PCCA SPHK2 MTHFR GDF9 DIO1 PLA2G4E REN HLA-DQA2 SST ADAM15 SDHB PPBP TYW5 PCNA KYAT1 DLL3 ALDH1A3 RDH13 CNDP1 PSPN ABCC10 PTGES ACOX1 ALDH4A1 ARG1 NPB LPO GALC AKR1D1 AFMID HMGCS2 RTCB NAGPA PDE10A B3GALT2 RLN2 APOA1 MGAT1 EFNB2 NME4 ICAM5 PROS1 ACADS P4HA2 AK7 ACSL3 GGT1 GALNT1 ALDH1L2 CYP1B1 PLA2G4B UPB1 CYB5R1 IL1B ASRGL1 NANP GALNT18 PCSK9 TBXAS1 GANC PNPLA8 SPHK1 RDH5 EGLN2 RPS19 NLGN1 GBA2 PEPD SOD3 PGF FGF4 SRM GSR ADH1B HSPA5 HOGA1 PTH TGFB1 FGF18 BMP7 IL24 DLL4 GCNT1 TIGAR RSPO4 PLCD1 NT5C1B UGT2B15 TNFSF8 NCR3LG1 TNFSF12 NRG3 HRG PNPLA3
Column: 41590_2024_1857_MOESM7_ESM.csv--partner_a

Genes (804): KCND1 CD300LF HTR3A ACVR2B C3AR1 THBD CR2 IL17RA ITGB1 PVR GPR19 GABRR1 PLXNA2 CLIC3 RXFP3 CHRNA1 HLA-DRB1 NTSR1 DDR2 SCN1B CHRNA10 GPC1 FLT4 GFRA3 NPY2R CCR2 ADRB3 ITGB2 PTGER1 NOTCH4 UNC5A GLRA3 PTK7 RAMP3 CHRNG HTR2B NECTIN2 ITGA6 CCR6 TNFRSF14 SLC22A17 FFAR1 FLT3 KLRC3 LILRB1 KCNA3 BMPR1B TRPV3 PTGER2 LGR4 CXCR6 NRXN3 PLXNC1 IL1R2 CCKBR CHRNA6 OPRD1 AVPR2 HCRTR1 LRRC8D KCND3 ASIC4 LRP4 FPR1 SCARF1 F2RL3 ADGRL4 IL22RA2 CD300A LSR MYLK2 RAMP2 SDC4 OLR1 GRM3 HTR2C BEST1 TRPM8 PTPRD GPR17 SSTR1 FZD5 STAB2 KCNH1 IFNLR1 PTCH1 EPHA1 IL23R DRD2 HTR4 GABRA6 CD55 CRHR1 ADGRL2 ITGAM CD46 IL13RA1 TGFBR3 TNFRSF1B GABRQ KCNJ2 NRCAM PECAM1 KCNB1 KCND2 CACNA1D NPR2 GABRB1 ADRA1B IL27RA PROKR2 ACVR1 RXFP2 PTGER4 GRID2 BOC RYR3 EPHA10 PTPRS KLRK1 PKD2 GRIN2B HTR7 OGFR F11R PTGER3 NRP2 HTR6 MUC1 PRLR LRP10 MLNR EPHA5 TPCN1 SCTR EPHA7 FLT1 NPR1 KCNMA1 GABRE CACNA1C MCHR1 SIRPA P2RY12 CD300C TLR3 ADRA2B TAAR5 OPRM1 GHRHR TRPV4 CLIC5 CD180 GLP2R GRM7 ICOS NPSR1 NOTCH3 FCGR2A STRA6 CXCR4 TNFRSF18 SCN3A SMAD3 GPR37 KCNK2 FAS HRH1 ADIPOR1 KCNJ4 OSMR MRGPRX1 KCNJ3 NOTCH2 TRHR CELSR2 MOG OPRK1 ITGB8 TREML2 LIFR KREMEN2 TNFRSF10D NTRK3 GPR143 LGR5 FGFR2 TACR3 CDON SELL CCKAR XCR1 CCR7 SCARB1 CHRNB1 F3 PAQR5 CRHR2 EPHB6 TRPM6 CHRM5 NPY5R SCN1A CD36 PRLHR TIE1 PROCR CD8A CCR3 CD69 GABRP P2RX6 MERTK BSND IL13RA2 KCNA5 KIR3DS1 TNFRSF4 IFNAR2 AQP1 PTGIR PLXNA4 CD79A ITGA7 VLDLR LTB4R P2RY1 TLR8 EPHA3 LDLR SORT1 S1PR3 CXCR2 AGTR1 SELP ACVR1B TRPM7 TNFRSF13B KCNN3 SSTR5 P2RY4 MTNR1A DCC KIR2DL1 IL10RA NMUR1 NPY1R EPHB3 UTS2R CRLF2 CCR5 CNR2 CHRNA3 NPFFR2 EPHB2 TRPV1 FCGR1A GRM5 CD40 BDKRB2 C5AR2 TNFRSF19 FOLR1 ITGA3 CTLA4 SCN4A KIR2DL3 GPR42 TNFRSF6B DNER CFTR ITGA11 LRP6 ASIC3 SMO ITGA2B KCNQ2 SCN3B IL21R EDNRA SDC2 GRIN2A ALK FFAR4 GRIA3 ADRA1A TACR2 PLXNA3 OXTR ROBO1 ITPR1 CD151 TRPV2 GABRB2 CMKLR1 AMHR2 CHRNA4 CACNG4 GIPR LRRC4 IFNGR2 IGF1R ITGB7 BMPR1A PTH1R CYSLTR1 SCNN1B MC5R VDAC2 TNFRSF10A LILRB2 GHSR MC2R P2RY6 BDKRB1 NRP1 PLXNA1 TNFRSF12A MCHR2 MST1R VIPR2 CAV1 TBXA2R GALR1 DRD1 CNGA2 RAMP1 MAS1 NISCH ASGR1 CASR FPR2 SSTR3 F2RL1 IMPG2 KIR2DL2 EDNRB TIGIT HHIP CR1 SUCNR1 GPR84 ADRB1 AQP3 TEK LRP8 CD28 ITGAD CCR4 GP6 HCRTR2 TNFRSF13C TREM2 MET CACNA2D2 OPRL1 TNFRSF8 GABRG2 KCNK1 KIR2DS4 KLRC1 PLXND1 HTR1A ROBO2 PDGFRA GPR35 KIR2DL4 SELE CNR1 CHRND ACKR3 GABRD RYK CLEC7A IL4R IL6ST NTRK2 MUSK NPBWR2 CACNB4 TRPM2 DAG1 MC4R ROS1 ROBO4 MRGPRD APLNR NTSR2 AQP4 TLR5 KCNA1 CSF2RA CLEC4M EPOR GRPR FZD10 STAB1 LILRA1 SV2A CD7 NPR3 TACR1 MRGPRX2 GPR151 CSF3R AR ACVR2A CHRM3 GABRA3 RYR1 RXFP4 SORL1 ADGRB1 LRRC8E KCNK3 LTB4R2 ITGB6 CX3CR1 TGFBR2 FFAR2 CALCR GRIN1 ITGAX CACNG2 ACVRL1 CD209 LEPR PDGFRB ADORA1 F2R LRP5 IL9R CALCRL GRM1 SCN11A P2RX4 KIDINS220 CACNA2D1 ATRN GPR50 PTPRM LINGO1 KREMEN1 MYLK SCN2A EPHA8 HAVCR2 ANO1 NGFR KLRD1 GFRA4 ADIPOR2 S1PR5 MS4A4A PAQR7 CYSLTR2 LILRB3 LRP11 QRFPR HRH3 GALR2 PTPRF LAT AGER PTGDR GLRA1 CSF2RB OPN4 EDAR GRIN2C BAMBI F2RL2 NPFFR1 SCN5A TNFRSF10C KCNJ15 SCN9A EDA2R CELSR1 S1PR2 GFRA2 ITGA5 GABRA4 IL7R HCN4 CHRNB4 IL22RA1 KIR3DL2 VIPR1 KCNN4 KCNQ3 GUCY2D NECTIN1 HTR2A NCR3 LRP2 GPR12 HRH4 GFRAL MRC2 DOK7 ANTXR1 CNTFR ACKR2 KLRC2 KIR3DL3 LHCGR UNC5C KCNJ6 NRXN2 IL17RE CCR9 LPAR1 LTBR IL11RA CLEC4G ATP6AP2 GABRG1 GP1BA CD27 GPBAR1 TNFRSF11A GPR37L1 CCRL2 KCNH2 PROKR1 NMBR HTR3B ITGAE EPHB1 CXCR5 KCNJ8 LRP1 EPHB4 PTGDR2 PGRMC1 LPAR4 EGFR CXCR1 FZD1 TYRO3 TRPC3 TNFRSF17 TLR7 GUCY2C ADGRE2 TNFRSF25 GABRA2 GCGR HRH2 IL5RA GRIA1 CCR10 ASGR2 FGFR4 GPR135 IL20RB ADCYAP1R1 LGR6 ICAM1 HCN2 IL2RB ACKR1 AVPR1B GABBR2 GPR75 GABRA5 IL10RB SIGMAR1 CD3D TNFRSF1A ADORA2B CD93 EPHA2 BCAM PTPRZ1 FZD6 EPHA6 NCAM1 ITGAL KCNA2 CHRNB3 NMUR2 GUCY2F C5AR1 PDCD1 BRS3 CHRM1 LAMP1 ANO6 GABRR3 GABRA1 UNC5D NCSTN ZACN BMPR2 ITPR2 TRPV5 RTN4R ROR1 IL3RA ADGRB2 HCN1 IL15RA PTH2R NTRK1 GABBR1 IL17RC PHEX IGF2R PTPRU TFRC HMMR HTR1B PLXNB2 AVPR1A AXL ADRA2C SCARA5 CHRNB2 VSIR MTNR1B FZD8 NEO1 PTAFR CD44 ASIC1 CD2 HAVCR1 RIPK1 CSF1R ADGRL1 S1PR4 ADORA2A CACNG3 GABRB3 KCNJ11 CACNG5 GHR NPBWR1 CLIC1 ITGB5 KCNQ5 PLXNB3 KDR IL12RB1 ANO3 ITGA2 TRPV6 GFRA1 GLP1R FGFRL1 TNFRSF11B RTN4RL1 HCAR2 FSHR CD22 PIGR P2RY2 CCR8 ADRB2 FGFR3 KLRG1 ERBB4 FCER2 SCN8A NOTCH1 TFR2 P2RX2 HCAR3 RXFP1 KCNQ1 KISS1R FZD3 IL17RB FZD2 CD47 FPR3 VDAC3 BEX3 TRPC6 EPHA4 AGTR2 IL12RB2 P2RX3 FGFR1 FZD9 NRXN1 ITGB4 KLRG2 ADGRV1 CD74 ITGA8 AQP5 LPAR3 KCNJ10 DSG3 ITGA4 PTPRK GYPA LPAR2 SDC1 ACKR5 GRM2 GPR32 GRIA2 IL31RA KCNQ4 KCNN2 CD163 ADRA1D PAQR8 LRRC4C KIR2DS1 CD14 MPL ACVR1C TRPM3 SSTR4 IL6R TNFRSF10B ITGB3 ROR2 MCOLN1 ANTXR2 KCNK5 ABCC8 CLIC2 VDAC1 GPER1 DRD3 PKHD1 IFNAR1 TAAR1 TNFRSF21 KIT FZD7 DDR1 ERBB2 CD4 FFAR3 CHRNA5 GALR3 PLAUR TMEM219 GRM4 TRADD RYR2 TSHR GPR83 PLXNB1 IL2RA ITGA9 IFNGR1 CACNB3 CXCR3 CHRNA7 FZD4 MIP DRD4 TNFRSF9 CXADR CACNB1 UNC5B LRRC8A P2RX7 GPR39 CD3G GRIN2D GNRHR IL20RA IL2RG TRPA1 CLEC12A MC3R SDC3 ITGAV ERBB3 CACNA1A CHRNE ADRA2A MC1R RPSA TLR9 NCR2 KIR3DL1 S1PR1 P2RY14 ITGA1 CHRNA2 PTCH2 SCN10A ITGA10 TGFBR1 CD244 INSR OXER1 SSTR2 RET GPR20 TPCN2 ACKR4 CCR1 NPY4R
Column: 41590_2024_1857_MOESM7_ESM.csv--partner_b

Paper: PMC11224023 (part 2 of 2)
